Source: Rummagene, which extracts columns of genes from supplementary tables. Genes are given as human symbols even where the study used another organism, and not in the table's order.

Genes (6): CCR1 CCR3 CCR5 GAPDH GPR75 IL10
Column: 41380_2021_1103_MOESM1_ESM.docx-1-Gene_Name
Caption: maze (BM) was not different from WT at 2 months of age (Supplementary Fig. **1a**)  Supplementary Information

Paper: PMC8760051
